Source: Rummagene, which extracts columns of genes from supplementary tables. Genes are given as human symbols even where the study used another organism, and not in the table's order.

Genes (20): DNAJB1 H4C5 HSPD1 HSP90AA1 HSPA2 HSPA6 HSPA1B H2AZ1 H2BC8 H2BC17 H2BC7 H2BC15 HSPH1 HSPA1L HSPA8 HSPA14 HSPA1A H3C6 H3C13 HSPE1
Column: DataSheet1.docx-2-Name

Genes (20): H3C6 HSPA1L HSPA1A H2BC7 H2AX HSPA1B H2BC8 HSPD1 HSPA14 HSP90AA1 HSPA6 DNAJB1 HSPE1 HSPA8 HSPH1 H2BC17 H3C13 H2AZ1 H4C5 HSPA2
Column: DataSheet1.docx-3-Name

Genes (20): H2AC17 H2BC8 HSPA14 H2BC15 H4C3 DNAJB1 HSPE1 SERPINH1 H2BC17 H2BC7 H2AX BAG3 H4C5 HSPH1 HSPA6 POM121 H2AC13 HSPA1L HSPA1A HSPD1
Column: DataSheet1.docx-4-Name

Paper: PMC12515664
